Gene lists read by software from the paper's tables and supplementary files (Rummagene). Names were converted to human gene symbols, whatever the organism studied; row order is not kept.

Genes (20): P4HB HSP90AA1 PIK3CG PTPRC RHOA MMP9 IL1B NFKB1 JUN NFKBIA TXN CCT5 CDH1 IL6 PSMA6 ICAM1 CXCL8 TLR4 HSPA5 ENO1
Column: peerj-07-7124-s007.docx-1-periimplantitis
Caption: The DEGs identified in peri-implantitis are listed in **Table S1**  Tables S1-S3.Table S1. The number of DEGs identified in two datasets (GSE33774 and GSE57631) of peri-implantitis.Table S2. Top 20 nodes in PPI networks of both peri-implantitis and T2MD.Table S3. Three leader genes shared in two selected significant classes  Click here for additional data file

Genes (20): GAPDH PIK3CA PIK3CD INS VEGFA PIK3CG AKT1 IL6 ALB EGFR CXCL8 TP53 MBOAT4 MYC TNF IGF1 MAPK8 PIK3CB STAT3 NFKB1
Column: peerj-07-7124-s007.docx-1-T2DM

Paper: PMC6590641
